Paper: PMC8466516
Gene lists read by software from the paper's tables and supplementary files (Rummagene). Names were converted to human gene symbols, whatever the organism studied; row order is not kept.

Column: genes-12-01322.nxml--Unnamed_0
Caption: h sample. We found that forty-two genes belonging to this gene set were downregulated (**Table 3**)  Hallmark mitotic-spindle-enriched genes in IMR90 siCENP-E 72 h cellsTIAM1LRPPRCFSCN1HDAC6UXTTUBD1CKAP5TTKARHGAP4MARCKSGEMIN4FBXO5ROCK1LLGL1PXNCENPFPREX1RAB3GAP1CENPJKIF2CTPX2TSC1NCK1ARHGEF3SYNPOSTK38LOPHN1BUB1KIF4AARHGAP29PRC1CLASP1TOP2ARHOFKIF15PCGF5NEK2CCNB2KIF23RACGAP1CENPEKIF11
Genes (15): ZG16B, B4GALT4, SLC24A1, MR1, RPL23, SKP2, TNNC2, IQCN, SRGAP2, RELL2, TFPI2, EXTL1, UACA, KIT, AGT

Column: genes-12-01322.nxml--Gene_Symbol
Genes (42): UXT, KIF15, PREX1, ROCK1, GEMIN4, NCK1, CKAP5, TOP2A, BUB1, OPHN1, CENPF, KIF23, PXN, KIF11, CCNB2, CLASP1, MARCKS, ARHGAP29, CPAP, FSCN1, ARHGAP4, TPX2, RAB3GAP1, LLGL1, ARHGEF3, RACGAP1, SYNPO, RHOF, KIF4A, STK38L, CENPE, TUBD1, FBXO5, KIF2C, PRC1, HDAC6, LRPPRC, NEK2, TSC1, TTK, TIAM1, PCGF5
